Gene lists read by software from the paper's tables and supplementary files (Rummagene). Names were converted to human gene symbols, whatever the organism studied; row order is not kept.

Genes (19): ADCY1 ADCY2 ADCY3 ADCY4 ADCY5 ADCY6 ADCY7 ADCY8 ADCY9 C12orf57 C2 C3 C4A C5 C6 C7 C9 PLAC8 SUPT20H
Column: MEC-34-e17774-s001.docx-1-Tank

Paper: PMC12051733
